Paper: PMC7875399
Gene lists read by software from the paper's tables and supplementary files (Rummagene). Names were converted to human gene symbols, whatever the organism studied; row order is not kept.

Column: pgen.1009285.s016.xlsx-comparison-Kraehling_et_al_2016
Caption: cell LDL uptake[19] revealed limited overlap, with only 1 gene identified in both studies (**S9 Table**)  Comparison of genes identified in a previous siRNA screen of LDL uptake by endothelial cells and in this screen.(XLSX)  Click here for additional data file
Genes (53): TREML2, TSPAN32, ANGPT4, SYS1, OR52N4, BORCS6, SRP72, WDR26, BTN3A1, ACKR5, SSTR4, FXYD3, SYTL2, MRGPRE, RGR, CFAP410, SYT9, PGAP4, LIF, TMEM89, PLLP, GSKIP, CHMP4B, ATP6V1C1, CHMP2A, NAPA, MAP2K1, MAPK6, ELK1, HIP1, TRPC6, ACVRL1, ARHGAP9, PSEN2, ITM2C, MIEF2, RHBDD3, ABCG5, ENDOG, ANTXR2, GJA3, SLC38A3, SDC1, SLC66A3, ITGB5, BHMT2, ARCN1, SUPT5H, RXFP3, CX3CR1, LEPROT, HLA-DQB1, MARK4

Column: pgen.1009285.s016.xlsx-comparison-This_study
Genes (116): CEBPA, DHRSX, STAG2, SRCAP, HAVCR1, LDLR, PTAR1, CSNK1A1, MESD, MGAT1, GET4, EXOC3, SETDB1, WDR18, TAF1, MTA2, EXOC1, ATP11A, EXOC7, RIC1, POLR3C, GDI2, CHD7, RACK1, STRAP, VMA22, POLR3H, STX4, ERCC3, PFDN2, TAF10, MPDU1, EXOC2, CHMP1A, PROX1, CCDC22, RAB10, KDM6A, UBA2, CDIPT, INTS12, HYPK, EXOC8, EIF2B4, USO1, UVRAG, SYS1, TAF8, GPN2, MBTPS1, WDR82, MBTPS2, RABIF, ATP13A1, CCT6A, CFAP298, CDC50A, INTS1, SETD1A, GPN3, SUMO2, NOP16, VPS29, ELOF1, GET1, SKIC8, GMPPB, NCOR1, PPIL2, FNDC3B, VPS72, RCC1L, GAGE1, PIAS1, GNB1L, DDX27, USP22, POLRMT, CDC73, TAF2, ACTR3, GAPDH, CABIN1, STT3A, DCPS, UXT, NDUFA13, TMEM165, MSTO1, ALG2, PIK3C3, GTF2A2, LAS1L, HNF4A, SCAP, MED8, HYOU1, MED20, STK11, AXIN1, HNRNPU, GAGE12B, TRIAP1, USP9X, SCARB1, WDR7, CHAF1B, COMMD3, GTF2H3, MED26, KMT2D, CTNNBIP1, NMT1, VPS35L, DPAGT1, PRMT1

Column: pgen.1009285.s012.xlsx-Sheet1-Supplemental_Table_4_Significant_UK_Biobank_LDL_GWAS_results_within_and_nearby_each_gene
Caption: average, than those within length-matched control genes (two-sided p-value < 2.2x10-16, Fig 2J and **S5 Table**)  Significant UK Biobank LDL GWAS results within and nearby each gene.(XLSX)  Click here for additional data file
Genes (160): PFDN2, SQLE, NCOR1, POLR3H, RETREG3, DDX27, CDIPT, VPS35L, NOP16, USO1, EXOC2, POLRMT, EXOC1, UXT, IBA57, CAB39, GAPDH, LDLR, STK11, EXOC8, CUL7, TAF2, CHAF1B, TAOK1, PTAR1, AP2M1, WDR18, EBP, STT3A, CSNK1A1, RCC1L, MSTO1, KDM3B, CDC73, MPDU1, MBTPS2, STX4, TMEM253, OR52B2, CARM1, RALGAPB, TFRC, HYPK, EIF2B4, UVRAG, UBA2, ELOF1, RAB10, CHMP1A, HNRNPU, CCDC22, DPAGT1, FNDC3B, SCAP, VMA22, CHP1, GET4, TGIF1, CEBPA, B4GALT2, CHD7, DHRSX, KMT2D, PDCD10, FAM110D, PDE1A, USP9X, EPHA2, LSS, SETD1A, ATP11A, SYS1, ERCC3, LRRC8A, ARPC5L, TAF8, ABCG5, SCARB1, PEX6, SKIC8, TAF1, MLLT1, DYNLL1, GDI2, VPS29, DCPS, GAGE1, VPS72, SLC35F5, MESD, SETDB1, TAF10, PPIL2, GTF2A2, CDC50A, COMMD3, ALG2, MED8, TSPYL4, ATP13A1, SUSD5, HAVCR1, MED26, SUMO2, CDH1, WDR82, HNF4A, STAG2, GPN2, LAS1L, CAPZA1, GTF2H3, PIAS1, MYLIP, RABIF, PRMT1, PIK3C3, GPN3, CFAP298, POLR3C, STRAP, IREB2, AXIN1, EGLN2, EXOC3, GPBP1L1, MTA2, VHL, GET1, STK40, MGAT1, INTS1, GAGE12B, PROX1, MBTPS1, IRF2BP2, WDR7, CCT6A, NDUFA13, GNB1L, INTS12, RACK1, USP22, CABIN1, MED20, TRIAP1, NMT1, KDM6A, RDH14, GPAT4, GMPPB, CTNNBIP1, RIC1, TMEM165, ACTR3, HYOU1, EXOC7, SRCAP, EHD2, VOPP1
